Paper: PMC9168968 (part 3 of 3)
Source: Rummagene, which extracts columns of genes from supplementary tables. Genes are given as human symbols even where the study used another organism, and not in the table's order.

Column: MOL2-16-2174-s003.xlsx-sheet4-DEG_trans-regulation
Genes (1515): AACS, AADAT, ABCA3, ABCA4, ABCA5, ABCB6, ABCC10, ABHD10, ABLIM1, ABLIM3, ACER2, ACHE, ACP4, ACRV1, ACSL4, ACSL5, ACTA2, ACTB, ACTG2, ACTN1, ADAD2, ADAM22, ADAM29, ADAM7, ADAMTS14, ADAMTS16, ADAMTS17, ADAMTS18, ADAMTSL1, ADAP2, ADGRD1, ADGRE1, ADGRG6, ADK, ADM5, ADORA1, ADORA3, ADRA1A, ADRA1B, AFAP1L2, AFDN, AGAP3, AGFG2, AGPAT5, AHCTF1, AIF1, AK3, AKIRIN1, ALDH1A1, ALDH1A2, ALG9, ALOX5AP, ALS2, AMACR, AMIGO2, ANGPT1, ANGPT4, ANGPTL6, ANKAR, ANKH, ANKMY1, ANKRD30B, ANKRD45, ANO5, ANP32E, ANPEP, ANXA13, ANXA9, AOC2, AOC3, AP2S1, APBB1IP, APCDD1, APOBEC3C, APOBR, APOC1, APOE, APOL1, APOL6, ARHGAP18, ARHGAP36, ARHGAP44, ARHGAP9, ARHGDIB, ARHGEF10, ARHGEF17, ARHGEF39, ARHGEF40, ARL11, ARMC3, ARPC1B, ARSJ, ARX, AS3MT, ASIC3, ASIP, ASPNAT, ASRGL1, ASS1, ATAD2, ATM, ATOSA, ATP6AP2, ATP6V0C, ATP9B, ATXN1, AURKB, B3GALNT2, B3GNT8, B4GALNT1, BACE2, BACH2, BAG5, BAIAP2L1, BAIAP2L2, BARD1, BBLN, BBOX1, BCKDHB, BCL3, BCL7A, BEST4, BIN2, BLVRB, BMP2, BMP8A, BMP8B, BNC2, BNIP3, BNIPL, BORCS6, BPI, BPIFB2, BRI3, BRI3BP, BTAF1, BTC, BTK, C11orf87, C14orf180, C16orf90, C1QA, C1QB, C1QC, C1R, C1RL, C1orf162, C1orf198, C2, C3, C3AR1, C3orf18, C5AR1, C5orf46, CA3, CA9, CABP1, CACNA1C, CACNA1E, CACNA2D4, CACNB4, CACNG4, CACNG7, CADM1, CALD1, CALHM5, CAMK1G, CAMK2N2, CAMSAP3, CAPG, CAPN13, CAPNS2, CARD10, CARD11, CARD6, CASP5, CASS4, CASTOR1, CATSPER1, CAV1, CAV2, CAVIN1, CAVIN4, CBFA2T3, CBL, CBLN2, CBLN4, CCDC102B, CCDC158, CCDC186, CCDC71L, CCDC85C, CCIN, CCL18, CCL2, CCL23, CCL28, CCL4, CCM2, CCN2, CCND3, CCR5, CD14, CD163, CD2, CD209, CD247, CD27, CD33, CD36, CD37, CD3D, CD3E, CD4, CD44, CD48, CD5, CD52, CD53, CD55, CD59, CD6, CD68, CD74, CD79A, CD80, CD82, CD8A, CDA, CDC14A, CDC14B, CDC20B, CDCA2, CDCA7, CDH10, CDH2, CDH3, CDHR4, CDK15, CDKL4, CDO1, CEACAM21, CEACAM4, CEBPA, CEL, CELF2, CENPE, CENPT, CEP295, CEP44, CERS6, CFAP44, CFAP47, CFAP95, CFAP97, CFI, CGREF1, CHAC2, CHCHD10, CHD1L, CHEK1, CHML, CHMP4C, CHORDC1, CHRM1, CHRNA1, CIMIP2B, CISH, CITED2, CKMT1B, CKMT2, CLEC18A, CLEC2B, CLEC4A, CLEC5A, CLEC7A, CLIC2, CLIP2, CLSTN3, CLTCL1, CMKLR1, CMTM8, CNN1, CNNM1, CNNM2, CNPY3, CNTN1, COBLL1, COCH, COL11A2, COL13A1, COL22A1, COL24A1, COL26A1, COL2A1, COL4A3, COL4A4, COL5A2, COL8A1, COL8A2, COLEC10, CORO1A, CORO7, CORT, COX7B2, CPE, CPEB3, CPM, CPNE5, CPPED1, CREB5, CREBL2, CREBZF, CRIP1, CRISP2, CRISPLD2, CRMP1, CRYAB, CRYBA2, CRYBG1, CSF1, CSF1R, CSF2RB, CSF3R, CSPG5, CST3, CTAG1B, CTAG2, CTF1, CTNNBIP1, CTPS1, CTSB, CTSD, CTSV, CTSW, CTSZ, CUL9, CXADR, CXCL12, CXCR3, CXCR6, CXXC5, CYBB, CYFIP2, CYP2C19, CYP2S1, CYTH4, CYTL1, DAB2, DACT1, DCAF12L2, DCAF8L2, DCBLD2, DCC, DCHS2, DCLRE1A, DDN, DDX21, DEF6, DENND11, DENND1C, DENND2B, DENND2C, DENND4A, DGAT2, DGKK, DHCR7, DHPS, DIPK2A, DIRAS1, DKK1, DLG5, DLL1, DLX1, DLX2, DLX3, DMP1, DNA2, DNAI1, DNALI1, DOCK2, DOCK3, DOCK8, DOK2, DOK3, DOK4, DOK5, DOK6, DPYD, DRAM1, DRC12, DSE, DSEL, DTNA, DTWD2, DTX1, DTX4, DUSP18, DUSP23, DUSP3, DUSP6, DYNC2H1, DYNLL2, ECE1, EDA, EDIL3, EDRF1, EEF1B2, EEPD1, EFCAB7, EFHD1, EFHD2, EFNB1, EGLN1, EHD2, EIF4E3, ELF3, ELFN2, ELL3, EMB, EMP3, ENG, ENHO, ENTPD3, ENTPD7, ENTREP1, EPCAM, EPHA10, EPHA6, EPN2, EPPIN, ERAP2, ERBB4, ERFE, ERMP1, ERVV-1, ESPN, ETFRF1, ETHE1, ETV1, ETV4, ETV5, ETV6, EVA1A, EVI2B, EXPH5, EYA2, EZHIP, F13A1, F2RL1, FAAH, FADS1, FADS2, FAIM2, FAM117B, FAM131B, FAM133A, FAM162A, FAM20B, FAM216A, FAM217A, FAM241A, FAM76B, FAM91A1, FANCC, FANCE, FANCI, FAP, FAR2, FARP2, FASN, FAT3, FBLIM1, FCER1G, FCGR1A, FCGR2A, FCGR2B, FCGR3A, FCGRT, FCHO1, FCN3, FCRL6, FCRLB, FDFT1, FDPS, FDX1, FERMT1, FERMT3, FGD3, FGF5, FGF7, FGFBP2, FGFR3, FGL1, FHL2, FHOD3, FKBP11, FLYWCH2, FMNL1, FMO1, FMO3, FMO4, FNBP1, FOLR2, FOXG1, FOXI1, FOXP1, FOXP4, FPR1, FRMD1, FRMD4A, FRMD5, FRZB, FSTL5, FTL, FUCA1, FUT7, FYRD1, FZD1, FZD2, G6PD, GAB3, GABRA3, GABRA5, GAD1, GAGE1, GAL, GAL3ST4, GALM, GALNT10, GALNT14, GALNT3, GAPT, GAS1, GAS6, GAS7, GASK1B, GBP1, GBP2, GBP3, GBP5, GDA, GDF5, GDPD4, GGT1, GIMAP1, GIMAP5, GJA3, GJA4, GJA5, GJA9, GLB1L2, GLIPR1, GLIPR2, GMIP, GNA15, GNAI1, GNAI2, GNAT3, GNG4, GNG5, GOLGA7B, GPBAR1, GPER1, GPR137B, GPR20, GPR3, GPR37, GPR50, GPR65, GPR84, GPRASP1, GPRC5A, GPSM3, GPX1, GRAMD1B, GRAMD2A, GRAMD2B, GREB1L, GRHL3, GRID2, GRIN1, GRIN2D, GRIN3B, GRM4, GRN, GSX2, GTPBP8, GTSF1, GUCA1A, GYPC, GZMA, GZMB, GZMH, H2BC26, H2BC3, HADH, HAUS6, HAVCR1, HAVCR2, HBA2, HBE1, HCFC1R1, HCK, HCLS1, HCST, HDAC7, HECTD2, HELB, HELLS, HEPH, HES1, HES2, HGF, HIC1, HIF3A, HK2, HK3, HLA-DMA, HLA-DMB, HLA-DOA, HLA-DPB1, HLA-DQA1, HLA-DQB1, HLA-DRB1, HLA-DRB5, HMMR, HMOX1, HOMER2, HOXA6, HOXB5, HOXD13, HPDL, HSD3B7, HSPB2, HSPB8, HTR1B, HTR2B, HTRA3, HYAL1, HYAL2, ICOS, ID2, IER3, IFI30, IFIT1, IFIT2, IFT25, IGDCC3, IGF1R, IGF2, IGFBP4, IGFBP7, IGFBPL1, IGFLR1, IGSF11, IGSF21, IKZF1, IL10RA, IL13RA2, IL17RB, IL17RD, IL27RA, IL2RA, IL2RG, IL31RA, IL6, INA, INPP1, INPP4A, INSC, INSIG1, INSYN2A, INTS6, IRAG1, IRF2BPL, IRF5, IRX3, IRX5, ISLR, ISLR2, ISM1, ITGA10, ITGA3, ITGA5, ITGAE, ITGAL, ITGAM, ITGB2, ITGB5, ITIH6, ITK, ITPK1, JAG2, JAK3, JCAD, JCHAIN, JMJD1C, JPH2, KANSL1L, KAZALD1, KBTBD11, KCNA2, KCNA3, KCNAB2, KCNC3, KCND2, KCNJ12, KCNJ5, KCNK4, KCNMA1, KCNQ4, KCNU1, KCTD17, KDM4C, KHK, KIAA1549L, KIAA1958, KIDINS220, KIF20B, KIF21A, KIF21B, KIF25, KIF26A, KIF26B, KIF7, KLHL13, KLHL25, KLHL4, KLK1, KLK14, KLK3, KLRK1, KRABD2, KRTAP13-1, LAG3, LAIR1, LAPTM5, LASP1, LAT, LAT2, LCK, LCLAT1, LCP1, LCP2, LFNG, LGALS1, LGALS9, LIF, LILRA4, LILRA6, LILRB2, LILRB3, LILRB4, LIMK1, LIMS1, LIN7A, LMCD1, LONRF2, LOX, LOXL1, LOXL4, LPAR3, LPAR5, LPL, LPXN, LRP5, LRP8, LRRC1, LRRC25, LRRC32, LRRC9, LRTM3, LSMEM2, LST1, LTB, LTBP2, LTC4S, LTK, LTN1, LY86, LY96, LYL1, LYPD8, LYSMD1, LYVE1, LYZ, LZTS1, MAGEA1, MAGEA10, MAGEA11, MAGEA12, MAGEA3, MAGEA4, MAGEB1, MAGEB17, MAGEB2, MAGEB6, MAGEC2, MAL, MAMLD1, MAN2A2, MAOB, MAP1S, MAP3K14, MAP3K15, MAP3K5, MARCHF2, MARCO, MARK3, MARVELD2, MAST4, MB, MBP, MCAM, MCM2, MCPH1, MDFI, MDGA1, ME1, MEA1, MED20, MEF2A, MEF2C, MEIS3, MEOX1, MEPE, MESP1, METRN, METTL8, MFAP2, MFAP3L, MFAP4, MFAP5, MFNG, MICAL1, MILR1, MINDY1, MINDY2, MINDY3, MIP, MITF, MKI67, MLPH, MMD, MME, MMP11, MMP19, MMP28, MN1, MNS1, MOSPD3, MPHOSPH9, MPP1, MPZ, MS4A8, MSC, MSR1, MT-CO1, MT1A, MT1M, MT3, MTHFD2, MTMR10, MTNR1B, MTSS1, MUC1, MUC15, MUC21, MUC5B, MUSK, MVP, MXI1, MYC, MYH10, MYH9, MYL4, MYL9, MYLK4, MYO16, MYO1F, MYO1G, MYO3A, MYO6, MYORG, MZT1, NAA11, NAA25, NAA40, NAA60, NAF1, NALF2, NBEAL1, NCAPD3, NCEH1, NCF1, NCF4, NCKAP1L, NCOR2, NCR3, NDNF, NDRG1, NDRG4, NDUFB9, NECTIN1, NECTIN2, NEK1, NEK6, NELL1, NELL2, NEMP2, NFAM1, NFKBIE, NHEJ1, NHLRC2, NHSL2, NID2, NKAIN4, NKG7, NKPD1, NKX2-4, NLRP1, NLRP3, NMNAT2, NOC3L, NOLC1, NOP58, NPAS3, NPC1L1, NPC2, NPFFR2, NPL, NPM1, NPTX1, NR2F1, NREP, NRG1, NRROS, NRXN1, NSMCE2, NTAQ1, NTF3, NTN4, NTNG1, NTNG2, NTSR1, NUDT13, NUDT14, NUDT8, NUP210, NXT2, OCA2, ODAD2, OLFM2, OPN3, OR2J2, OR2L2, OR2W3, OSBPL10, OSCAR, OSM, OXCT2, P2RY10, P2RY6, P4HA1, PABPC5, PADI3, PAGE3, PAGE5, PALD1, PANK1, PANX3, PAPLN, PARM1, PARVA, PARVG, PAX2, PCARE, PCDH10, PCDH11X, PCDH11Y, PCDH15, PCDH9, PCDHA6, PCDHB6, PCED1B, PCGF6, PCLO, PCOLCE2, PCSK6, PDCD1, PDCD1LG2, PDE1A, PDE1B, PDE3A, PDE4C, PDGFD, PDK1, PDK2, PDLIM7, PDP1, PDZRN4, PEPD, PEX11A, PEX39, PF4, PGA5, PGAP6, PGBD5, PGM5, PHETA1, PHEX, PHKA1, PHLDA3, PHOSPHO1, PHOX2A, PI15, PIANP, PIGN, PIK3C2G, PIK3R5, PIKFYVE, PINX1, PIPOX, PITPNM3, PKIB, PLA2G15, PLA2G4A, PLAC1, PLAU, PLAUR, PLB1, PLCB1, PLCB2, PLCB4, PLCD1, PLCG2, PLD6, PLEK, PLEKHO2, PLS1, PLXDC2, PLXNB1, PLXNC1, PMEPA1, PNLDC1, POC1B, PODN, PODNL1, POLQ, POLR3D, POLR3G, POSTN, POU2F2, POU3F2, PPARG, PPFIA4, PPIG, PPM1E, PPP1R14D, PPP1R18, PPP1R3C, PPP1R9B, PPP2R1B, PPP2R5C, PPP2R5D, PPP3CC, PPP4R3C, PRAC1, PRDM12, PRDM13, PRDM16, PRDM5, PREB, PRELID2, PRF1, PRICKLE2, PRKACB, PRKAR2B, PRKX, PROC, PRPF3, PRPH, PRR15, PRSS23, PRSS35, PRSS36, PRTG, PRUNE1, PSD3, PSIP1, PSMG1, PSTPIP1, PTAFR, PTGER4, PTHLH, PTK7, PTPN22, PTPN3, PTPN6, PTPN7, PTPRC, PTPRCAP, PTPRE, PTPRH, PTPRO, PTPRZ1, PUM3, PVALB, PXDN, PXN, PYCARD, PYGM, PZP, QSOX2, QTRT2, RAB11FIP1, RAB11FIP4, RAB3IL1, RAC2, RAD21, RAI14, RAMP1, RAMP3, RASGRF1, RASGRP1, RASGRP2, RASGRP4, RASL11B, RASSF10, RASSF4, RASSF5, RBBP8, RBFA, RCL1, RCSD1, RDX, RELB, RELT, RENBP, RERG, RETN, RFTN1, RFX3, RFX5, RFX8, RGMB, RGS19, RGS4, RHBDL2, RHOG, RHPN2, RIDA, RILP, RIMKLA, RIMS1, RIMS3, RIN1, RIN3, RIPPLY2, RMDN2, RNASE1, RNASE2, RNASE6, RNF113B, RNF207, RPL22L1, RPL4, RPS25, RPS3, RPS6, RPS8, RRAS, RRAS2, RSPH9, RSPO3, RTL3, RTN2, RTTN, RUMY1, S100A1, S100A13, S100A8, S100A9, S100P, S1PR2, S1PR4, SAMD11, SAMD14, SAMHD1, SAP30, SAPCD2, SASH1, SASH3, SATB2, SAXO1, SCARB1, SCD, SCG2, SCG3, SCN1A, SCPEP1, SCRG1, SCX, SDC1, SELL, SELPLG, SEMA3B, SEMA4G, SEMA6B, SEPTIN1, SEPTIN6, SERPINE1, SFR1, SFRP1, SFRP4, SFXN1, SFXN2, SFXN4, SGMS2, SGO2, SH2B1, SH2D4A, SH3BGRL3, SH3PXD2A, SH3RF3, SH3TC1, SHISA5, SHMT2, SHOX2, SHPRH, SIGIRR, SIGLEC1, SIGLEC15, SIRPA, SIRPB2, SIRPG, SIT1, SIX2, SKIDA1, SKOR1, SLAMF1, SLAMF6, SLAMF8, SLC11A1, SLC12A5, SLC13A5, SLC16A8, SLC22A1, SLC23A3, SLC25A35, SLC29A2, SLC2A1, SLC35B2, SLC35E4, SLC35F2, SLC35G1, SLC36A2, SLC36A4, SLC37A2, SLC37A4, SLC38A11, SLC38A4, SLC39A14, SLC43A2, SLC4A8, SLC5A6, SLC6A11, SLC6A6, SLC7A7, SLC8A3, SLC9A2, SLCO2B1, SLITRK2, SLK, SMAD6, SMAD9, SMIM10, SMIM29, SMIM5, SMKR1, SMOC1, SMOX, SMPD3, SMPDL3B, SNAI3, SNAPC3, SNCB, SNORC, SNX20, SNX29, SNX4, SOCS1, SORCS3, SORL1, SOST, SOSTDC1, SOWAHD, SOX15, SOX5, SP140, SP7, SPAG1, SPAG17, SPANXC, SPI1, SPICE1, SPIN2A, SPMIP1, SPN, SPOCD1, SPSB1, SQLE, SQOR, SRF, SRFBP1, SRPK1, SRRM4, SSC5D, SSX1, SSX5, ST3GAL1, ST6GAL2, STAB1, STAC2, STAT5A, STEAP4, STK32B, STRA6, STT3A, STX1A, SUGCT, SULF1, SULF2, SYT12, SYT15, SYT6, SYTL2, TAC4, TAF1D, TAGAP, TAGLN, TASP1, TAX1BP3, TBC1D10A, TBC1D10C, TBC1D2, TBC1D8B, TBX21, TBXAS1, TCEA3, TCF7, TCF7L1, TCP11L2, TDRP, TEAD3, TENM1, TENM2, TERT, TES, TEX29, TFEB, TFEC, TG, TGFBR2, TGFBR3, TGM2, THEMIS, THY1, TIAM2, TICRR, TIGIT, TIMM13, TIMM8B, TIMP4, TIPARP, TLCD5, TLN2, TLR4, TLR7, TM4SF1, TM6SF1, TMC8, TMCC2, TMEM119, TMEM120B, TMEM125, TMEM126B, TMEM127, TMEM150A, TMEM150B, TMEM176A, TMEM176B, TMEM184A, TMEM196, TMEM200C, TMEM229A, TMEM273, TMEM47, TMEM53, TMEM63B, TMEM65, TMEM74B, TMEM92, TMSB4X, TMTC1, TMTC2, TNFRSF11A, TNFRSF11B, TNFRSF12A, TNFRSF1B, TNFRSF21, TNFRSF6B, TNFSF13, TNFSF15, TNFSF4, TNFSF8, TNKS, TNPO2, TNR, TOX2, TPBGL, TPD52, TPM1, TPM4, TPP1, TPST2, TRAK1, TRAPPC1, TREM2, TRERF1, TRIL, TRIM36, TRIM58, TRIM8, TRPM1, TRPM2, TRPS1, TRPV2, TRPV3, TRUB1, TSGA10IP, TSHZ3, TSPAN18, TSPAN5, TSPAN7, TSTD1, TTC39B, TTC9B, TTLL1, TUB, TWF2, TWNK, TXNL4A, TYROBP, TYW5, UAP1, UBASH3A, UBE2E2, UCN, UGT3A1, UHRF2, UNC13D, UNC5D, USP16, USP25, USP37, UST, UTP23, VAMP8, VASH1, VASP, VAV1, VCAM1, VEPH1, VGLL3, VNN1, VSIG4, VWA5A, WAS, WASHC5, WDFY4, WDR12, WDR44, WDR64, WDR72, WEE2, WFDC13, WFDC6, WIF1, WNT10B, WNT11, WNT5B, WWP2, XCL2, ZAP70, ZBED2, ZBTB42, ZC2HC1A, ZCCHC24, ZDHHC21, ZDHHC22, ZDHHC23, ZNF385B, ZNF423, ZNF467, ZNF469, ZNF664, ZNF683, ZNF692, ZNF697, ZWINT, ZXDA, ZXDB, ZYX
